Source: Rummagene, which extracts columns of genes from supplementary tables. Genes are given as human symbols even where the study used another organism, and not in the table's order.

Genes (20): ARHGAP6 ARHGEF7 CASZ1 CILP CLASP2 CNOT12 DENND1C DOT1L ELOA2 FAT3 FCGRT FNBP4 GOLGB1 HIP1 LARP4B NAV2 PRDM15 RPL6 SEC16B SRRT
Column: antibodies-13-00091.nxml-Table_2-Gene

Paper: PMC11586953
